Paper: PMC12560241
Gene lists read by software from the paper's tables and supplementary files (Rummagene). Names were converted to human gene symbols, whatever the organism studied; row order is not kept.

Column: fvets-12-1633365.nxml-Table_3-Gene
Genes (11): NSMAF, GRID2, GTPBP1, WASF3, IQCF3, KSR2, ABTB3, APBA2, CACNA1D, ITPRID1, CCSER1

Column: Data_Sheet_1.docx-2-GENES
Genes (9): APBA2, DOCK10, CACNA1I, STON2, GRID2, WDR47, WASF3, NPHP4, CAMK2D
